Source: Rummagene, which extracts columns of genes from supplementary tables. Genes are given as human symbols even where the study used another organism, and not in the table's order.

Genes (11): APOL6 GAPDH IER3 IER5 MYLIP PPDPF PRSS8 S100A4 SLC43A2 TUBB3 ZMYND8
Column: v1.xml-Table_1-Gene

Paper: PMC13798721
